Paper: PMC8101454
Gene lists read by software from the paper's tables and supplementary files (Rummagene). Names were converted to human gene symbols, whatever the organism studied; row order is not kept.

Column: peerj-09-11342-s010.docx-0-Table_S7_Detailed_information_on_the_genes_in_the_most_significant_module_3
Caption: Detailed information on the genes in the most significant module  Click here for additional data file
Genes (32): ASPM AURKA AURKB CCNA2 CCNB2 CDC20 CDCA5 CDCA8 CDKN3 CENPF CENPM CENPN FOXM1 GINS2 HJURP HMMR KIF20A KIF2C KIF4A MCM2 MCM4 MELK NCAPG NUSAP1 OIP5 PRC1 PTTG1 RACGAP1 TOP2A TPX2 TRIP13 UBE2C

Column: peerj-09-11342-s011.xlsx-Sheet1-Gene_symbol
Caption: All DEGs of GSE87630  Click here for additional data file
Genes (1148): A1CF A2M AADAC AADAT AATF ABAT ABCA8 ABCB4 ACAA2 ACAD11 ACADM ACADS ACAT1 ACMSD ACOT1 ACOT12 ACSL1 ACSM2B ACSM3 ACSM5 ACTG2 ADAM15 ADAMTS1 ADAMTSL2 ADAP1 ADCY1 ADGRG2 ADGRG7 ADH1A ADH1B ADH1C ADH4 ADH6 ADI1 ADIRF ADK ADM ADRA1B AEBP1 AFM AGMO AGO2 AGTR1 AGXT2 AHSG AIG1 AKR1B10 AKR1B15 AKR1C3 AKR7A3 ALDH18A1 ALDH1B1 ALDH1L1 ALDH2 ALDH3A1 ALDH5A1 ALDH6A1 ALDH8A1 ALDOB ALG5 ALKAL2 ALKBH2 ALOX5AP ALPL AMBP AMDHD1 AMHR2 AMY1C ANAPC16 ANG ANGPTL4 ANGPTL6 ANKRD37 ANKRD55 ANO1 ANO10 ANTXR2 ANXA1 ANXA10 ANXA2 AOX1 AP3M2 APCS APH1A APLNR APOA1 APOA5 APOC4 APOF APOH AQP9 ARG1 ARGLU1 ARHGAP10 ARHGAP15 ARID3A ARL6IP5 ASAP3 ASNS ASPDH ASPM ASS1 ATAD2 ATF3 ATF4 ATF5 ATOH8 ATP5F1C ATP6AP1 ATP6V1G1 AURKA AURKB AXL AZGP1 B2M B4GALT7 BAAT BAIAP2L2 BARD1 BASP1 BBOX1 BCAT2 BCHE BCL9 BGN BHMT BOLA2 BOP1 BRD3 BRMS1 BRSK1 C11orf96 C14orf93 C1QB C1QC C1QTNF1 C1R C1RL C1orf162 C1orf198 C1orf35 C3 C4BPA C4BPB C6 C6orf89 C7 C8A C8B C9 CA12 CA2 CA5A CABYR CALM2 CAP2 CAPN12 CASP2 CAT CAVIN2 CCDC3 CCDC34 CCL16 CCL19 CCL2 CCL20 CCL21 CCL3L3 CCL4L1 CCN1 CCN2 CCNA2 CCNB2 CCNF CCT3 CD163 CD4 CD55 CD68 CD69 CDA CDC20 CDC26 CDC45 CDCA5 CDCA7 CDCA8 CDHR2 CDK11A CDKN3 CDO1 CDT1 CDV3 CEBPA CELSR3 CENPA CENPB CENPF CENPM CENPN CEP131 CETP CFD CFH CFHR1 CFHR2 CFHR3 CFHR4 CFI CFP CH25H CHD3 CHD4 CHLSN CHMP5 CHP1 CHRM3 CHST4 CHSY1 CHURC1 CIDEB CITED2 CKAP2L CKAP4 CKAP5 CLCN7 CLDN10 CLDN15 CLDN2 CLEC1B CLEC3B CLEC4G CLEC4M CLIC6 CLN3 CLRN3 CLTRN CLYBL CMBL CMPK1 CNDP1 CNGA1 CNOT11 COG2 COL1A1 COL3A1 COL4A1 COLEC10 COLEC11 COX14 COX7B COX7B2 COXFA4 COXFA4L2 CP CPB2 CPEB3 CPED1 CPN1 CPS1 CPSF4 CPT2 CRHBP CRISPLD2 CRP CRYZ CSAD CSF1R CSRNP1 CTH CTSA CTSG CTSO CXCL12 CXCL14 CXCL2 CXCL9 CYB5A CYBRD1 CYGB CYP1A2 CYP26A1 CYP2A6 CYP2A7 CYP2B6 CYP2C18 CYP2C19 CYP2C8 CYP2C9 CYP2D7 CYP2E1 CYP2J2 CYP39A1 CYP3A4 CYP3A43 CYP3A5 CYP3A7 CYP4A11 CYP4F12 CYP4F2 CYP4F3 CYP4V2 CYP8B1 DAPK1 DARS2 DBH DBNDD1 DCN DDAH1 DDX3X DECR1 DEFB1 DEPDC7 DEXI DHCR7 DHRS4L2 DHX37 DIO1 DLD DMGDH DNAJA2 DNAJB11 DNAJC12 DNAJC13 DNAJC25 DNASE1L3 DNMT3L DPT DTNA DUSP1 DUSP16 DUSP5 DUSP6 E2F2 ECI2 ECM1 ECM2 EEF1A2 EFTUD2 EGR1 EGR2 EHHADH EIF1AY EIF1B EIF2D EIF3B ELF1 ELL2 ELOVL6 EMP1 ENG ENO3 ENOSF1 ENPEP ENTREP3 EPB41L3 EPB41L4B EPCAM EPHX2 EPSTI1 ERRFI1 ESM1 ESR1 ETFDH ETFRF1 ETNPPL ETS2 EVA1A EVC2 EXOG F11 F13B F9 FADS1 FAH FAHD2B FAM13A FAM149A FAM222A FAM241B FANCE FBLN5 FBP1 FBXO8 FCER1A FCER1G FCGR2A FCN1 FCN2 FCN3 FEN1 FETUB FGF21 FGG FGL2 FH FHL2 FICD FIGNL2 FIRRM FKBP11 FLAD1 FMO3 FMO4 FNDC5 FOS FOSB FOXD2 FOXK1 FOXM1 FOXO1 FOXRED2 FPR1 FPR3 FRG1 FTCD FXYD1 FYB2 FYN G6PC1 G6PD GABARAPL1 GADD45A GADD45B GADD45G GAGE12G GAGE12I GAGE2B GAGE4 GAGE5 GAS1 GBA1 GBA3 GBE1 GBP1 GBP2 GCDH GCGR GCH1 GCKR GCLC GCNT3 GDI2 GHR GIMAP8 GINS2 GJB2 GLA GLDN GLMP GLOD4 GLRX GLS2 GLUD1 GLYAT GLYATL1 GMFG GNE GNG4 GNL3L GNMT GOLPH3 GOT1 GPAA1 GPAT3 GPC3 GPD1 GPR137 GPR180 GPR183 GPR88 GPSM2 GPT GPT2 GRAMD1A GREM2 GRHPR GRPEL1 GSDMD GSPT2 GSTA1 GSTA2 GSTA5 GYS2 GZMK H4C3 H4C8 HABP2 HACD2 HADHB HAL HAMP HAO1 HAO2 HBA2 HBB HCLS1 HCN4 HEATR6 HEBP1 HEBP2 HEPACAM HES6 HGFAC HGS HIGD1A HIPK2 HJURP HKDC1 HLA-B HLA-DPA1 HLA-DRA HLA-DRB1 HLA-DRB3 HLA-DRB4 HLF HMGCL HMMR HNMT HNRNPA2B1 HOGA1 HP HPD HPGD HPR HPX HRCT1 HROB HSD11B1 HSD17B13 HSD17B2 HSD17B6 HSDL2 HSP90AB1 HSPB1 HYOU1 ID1 ID2 ID3 IDNK IDO2 IFI16 IFI44 IFITM1 IGF2BP2 IGF2BP3 IGFALS IGFBP1 IGFBP3 IGFBP5 IGFBP7 IGLL1 IGSF3 IL13RA2 IL18R1 IL1B IL1RAP IL33 IL6 IL7R IMMT INMT INPPL1 INSIG1 INSIG2 INTS1 INTS10 IRF8 IRX3 ISOC1 ISOC2 ITGA5 ITLN1 ITPKA IYD JCHAIN JMJD4 JUNB KBTBD11 KCNN2 KDM8 KIF20A KIF2C KIF4A KIFC1 KLF2 KLHDC2 KLHL21 KLHL24 KLKB1 KLRB1 KMO KNTC1 KRT19 KRTCAP2 KYNU LAP3 LAPTM4B LASP1 LCAT LCN2 LDB2 LDHD LDLR LEAP2 LECT2 LEPR LGALS4 LGMN LHX2 LILRB5 LIME1 LIN28B LIPC LMNA LMNB2 LPA LRRC14 LSM4 LUM LURAP1L LY6E LYSMD2 LYSMD4 LYVE1 MAGEA1 MAGEC2 MAN1C1 MAN2B2 MANF MAOB MAP2K1 MARCHF6 MARCO MBL2 MBNL2 MCCC1 MCEE MCL1 MCM2 MCM3 MCM4 MCM5 MCM6 MCM7 MDK MEA1 MED24 MELK MEP1A MFAP4 MFSD1 MFSD2A MGMT MGP MICB MIMS2 MLYCD MMADHC MMP11 MMP7 MMP9 MMRN1 MORC2 MORF4L1 MPC1 MPV17 MPV17L2 MRAP2 MRGBP MRPL32 MRPS28 MRTO4 MS4A6A MS4A7 MSMO1 MSRA MT1A MT1E MT1F MT1G MT1H MT1M MT1X MT2A MTARC2 MTTP MTX1 MUC13 MVD MYC MYO1B MYO5C MYOM2 MZB1 N4BP2L1 NAA20 NAAA NABP2 NADK2 NARF NAT2 NBPF9 NCAPD2 NCAPG NCOR1 NCSTN NDRG2 NDST1 NDUFAB1 NDUFB10 NECAB3 NEDD4L NEK8 NELFE NEU1 NEU4 NFE2L2 NFIA NFIL3 NMD3 NNMT NNT NOCT NOSTRIN NOTCH3 NPC1L1 NPLOC4 NQO1 NR1I3 NR2C2AP NR4A2 NSMCE2 NT5DC2 NTF3 NUDCD3 NUDT1 NUP62 NUPR1 NUSAP1 NVL OAT OGDHL OIP5 OIT3 OLFML2A OLFML2B OLFML3 ORM2 OTC OXLD1 P4HA1 P4HA2 PAFAH1B3 PAGE2 PAGE2B PAGE4 PAH PAMR1 PANK1 PAQR4 PARP12 PBDC1 PBLD PCCA PCK1 PCK2 PCMT1 PCOLCE PDE7B PDGFRA PDK4 PEA15 PEBP1 PEMT PFDN5 PFDN6 PFKFB4 PGC PGM1 PGRMC2 PHLDA1 PHYH PIAS4 PID1 PIEZO2 PIK3R2 PINK1 PIPOX PITX1 PJA2 PLAC8 PLCG2 PLG PLGLB1 PLIN2 PLK4 PLOD3 PLS3 PLSCR4 PLVAP PNN PNP PNPLA7 POC1A PODN POLA2 POLD1 POLE2 POLQ POMP PON1 PPARGC1A PPFIBP2 PPM1G PPOX PPP1R1A PPP2R5A PPP4R3B PPT1 PRC1 PRCC PRDX4 PRNP PRODH PRODH2 PROM1 PROZ PRSS8 PSMA2 PSMA3 PSMB4 PTCD1 PTGDS PTGR1 PTGS2 PTH1R PTH2R PTP4A1 PTTG1 PUF60 PVALB PXMP2 PYGL PYGO2 PYROXD2 PZP QDPR RAB11FIP4 RAB3IP RAC2 RACGAP1 RAD23B RAMP3 RANBP3L RASL12 RBP1 RBP5 RBX1 RCAN1 RCL1 RCN1 RDH16 RDH5 RDX RECQL4 REG3A RELN REPIN1 RETREG1 RFWD3 RGN RGS1 RGS2 RHOB RIDA RNASE4 RNASEH2A RND3 RNF115 RNF125 RNF130 RORA RPL21 RPL23 RPL26 RPL37A RPL5 RPS28 RPS3A RRAGC RRAGD RRS1 RTRAF RUSC1 S100A8 S100A9 S100P SAA4 SAC3D1 SACK1D SACK1H SAMD4B SARAF SAT1 SAT2 SCAMP3 SCNM1 SCO1 SCRIB SCYL2 SDCBP SDF2L1 SDHD SDS SEC11C SEC61A1 SEC61B SELENOF SELENOP SERINC1 SERPINA10 SERPINA11 SERPINA7 SERPINE1 SERPINF1 SETDB1 SF3A3 SF3B4 SFN SFRP1 SFRP5 SGK1 SH3BGRL SH3BP5L SH3D19 SHBG SIK1 SIX5 SKA1 SKAP1 SLC10A1 SLC12A9 SLC13A5 SLC17A2 SLC17A3 SLC19A3 SLC22A1 SLC22A10 SLC22A5 SLC25A13 SLC25A15 SLC25A18 SLC25A39 SLC25A47 SLC26A6 SLC27A2 SLC27A5 SLC2A5 SLC38A2 SLC38A4 SLC39A1 SLC39A5 SLC39A8 SLC40A1 SLC46A3 SLC50A1 SLC51A SLC51B SLC52A2 SLC66A3 SLC6A12 SLC6A8 SLC7A2 SLCO1B1 SLCO1B3 SMARCA2 SMIM19 SMIM24 SNRPB SNX27 SOCS2 SORT1 SOX13 SPARC SPC24 SPINK1 SPINT2 SPNS1 SPOCK1 SPON2 SPP1 SPP2 SPRY2 SQLE SRD5A2 SRGN SRM SRPX SRXN1 SSUH2 SSX1 ST13 ST3GAL6 ST6GAL1 STAB2 STC2 STEAP3 STIP1 STK39 STMN1 STMND1 STRAP STX11 SUCLG2 SULT1C2 SULT2A1 SUV39H1 SVEP1 TACC2 TACSTD2 TAGLN2 TARBP1 TARS1 TAT TBC1D31 TBX15 TBXAS1 TCIM TDO2 TEDC2 TEK TENM1 TGDS TGFBR2 TGFBR3 TGM3 THBS1 THEM6 THOC5 THRSP THY1 TIGD5 TIMD4 TIMELESS TK1 TKFC TKT TLCD1 TLCD4 TM9SF2 TMED7 TMEM106C TMEM14B TMEM176B TMEM45A TMEM45B TMEM47 TMEM79 TMEM82 TMEM9 TMPRSS2 TMT1A TNFSF10 TNFSF13B TNPO3 TOMM40 TOP2A TOP6BL TOR3A TP53I3 TPX2 TRA2B TRAF2 TRIM22 TRIP13 TRIR TRNP1 TROAP TRPM8 TSC22D3 TSEN54 TSPAN7 TSPYL1 TTC13 TTC36 TTF2 TUBA1C TUBG1 TUG1 TXNDC17 TXNIP TXNRD1 TYROBP UAP1 UBD UBE2C UBE2Q1 UBE2T UBL4A UCK2 UFSP2 UGP2 UGT1A1 UGT1A4 UGT2B10 UGT2B11 UGT2B15 UHRF1 UQCRC2 UQCRHL USO1 USP38 VCX VCX3B VGLL4 VIL1 VIM VIPR1 VIRMA VNN1 VPS72 VSIG4 VWF WDR45B WDR72 WEE1 WFS1 WNK4 XDH XRCC5 YBX1 YBX3 YY1AP1 ZBTB4 ZC3H3 ZFP36 ZFP36L1 ZG16 ZIC2 ZMYND19 ZNF260 ZNF672 ZNF692 ZNF704 ZSWIM1 ZSWIM5 ZSWIM6

Column: peerj-09-11342-s015.xlsx-the_original_data_of_PPI_string-node1
Caption: The original data of PPI string interactions  Click here for additional data file
Genes (272): AADAT ABAT ABCB4 ACAA2 ACADM ACADS ACAT1 ACOT12 ACSL1 ACSM3 ACSM5 ADAMTS1 ADH1B ADH1C ADH4 ADH6 AGTR1 AKR1B10 AKR1C3 ALDH2 ALDH3A1 ALDH6A1 ALDOB ALPL AMDHD1 ANGPTL4 ANO1 ANXA2 AOX1 APCS APOA5 APOF ARG1 ASPM ASS1 ATAD2 ATF3 ATF5 AURKA AURKB BARD1 BBOX1 BCHE BGN BHMT C1R C6 C7 C8A C8B CAT CCL20 CCN1 CCNA2 CCNB2 CD163 CDA CDC20 CDCA5 CDCA8 CDKN3 CEBPA CENPF CENPM CENPN CFI CITED2 CKAP4 CKAP5 CNDP1 COG2 COL1A1 COL4A1 COLEC10 COLEC11 CP CPEB3 CPS1 CPT2 CRP CSAD CTH CTSA CXCL12 CXCL2 CYP1A2 CYP26A1 CYP2A6 CYP2A7 CYP2B6 CYP2C18 CYP2C19 CYP2C8 CYP2C9 CYP2E1 CYP2J2 CYP39A1 CYP3A4 CYP3A5 CYP4A11 CYP4F12 CYP4F2 CYP8B1 DUSP6 ECM1 EGR1 EGR2 EHHADH ENO3 EPHX2 ESR1 ETFDH ETS2 EVA1A F11 F9 FBP1 FCN2 FEN1 FHL2 FIRRM FMO3 FOS FOSB FOXM1 FOXO1 FTCD FYN G6PD GADD45G GBP2 GCGR GCH1 GHR GINS2 GLS2 GLYAT GNMT GOT1 GPC3 GPSM2 GPT2 HAMP HAO1 HAO2 HBB HJURP HKDC1 HMMR HOGA1 HPR HPX HSD11B1 HSD17B6 ID1 IDO2 IGFALS IGFBP1 IGFBP3 IL33 IRF8 JUNB KIF20A KIF2C KIF4A KMO KNTC1 LCAT LCN2 LDHD LDLR LIPC LPA LSM4 LY6E MAN1C1 MAP2K1 MBL2 MCM2 MCM3 MCM4 MCM6 MCM7 MELK MPV17 MS4A6A MT1E MT1F MT1G MT1H MT1M MT1X MTTP MUC13 MYC NCAPD2 NCAPG NCOR1 NEDD4L NEU1 NFIL3 NNMT NQO1 NR1I3 NR4A2 NUP62 NUSAP1 OAT OGDHL OIP5 PAFAH1B3 PCK1 PDE7B PHLDA1 PLAC8 PLG POLE2 PON1 PPARGC1A PRC1 PROZ PTGS2 PTH1R PTP4A1 PTTG1 RACGAP1 RDH16 RELN RGN RHOB RNASEH2A RRAGC RUSC1 SACK1D SDS SERPINA10 SF3B4 SFN SHBG SLC22A1 SLC27A2 SLC2A5 SLCO1B1 SLCO1B3 SNRPB SPP1 SQLE SRD5A2 SRXN1 ST3GAL6 STAB2 STC2 STMN1 TAT TDO2 THBS1 TK1 TKFC TKT TOP2A TPX2 TUBG1 TXNRD1 UBE2C UBE2T UHRF1 VIPR1 VNN1 VWF WDR72 XDH ZFP36

Column: peerj-09-11342-s015.xlsx-the_original_data_of_PPI_string-node2
Caption: The original data of PPI string interactions  Click here for additional data file
Genes (264): ABAT ACAA2 ACADM ACADS ACAT1 ACMSD ACOT12 ADCY1 ADH1A ADH1B ADH1C ADH4 ADH6 ADK AGTR1 AGXT2 AKR1B10 AKR1C3 ALDH1L1 ALDH2 ALDH3A1 ALDH8A1 ALDOB ALPL AMDHD1 ANXA2 AOX1 APOA5 APOF ARG1 ASNS ASPM ASS1 ATAD2 ATF3 ATF5 AURKA AURKB BARD1 BGN BHMT C1RL C6 C7 C8A C9 CAT CCL20 CCN1 CCNA2 CCNB2 CD163 CD4 CDC20 CDCA5 CDCA8 CDKN3 CDO1 CEBPA CENPF CENPM CENPN CETP CFHR3 CFP CKAP4 CNDP1 COG2 COL1A1 COLEC10 CP CRP CSAD CTH CTSA CXCL12 CXCL14 CYP1A2 CYP26A1 CYP2A6 CYP2B6 CYP2C18 CYP2C19 CYP2C8 CYP2C9 CYP2J2 CYP3A4 CYP3A5 CYP4A11 CYP4F2 CYP4F3 DCN DEPDC7 DMGDH DUSP1 EGR1 EGR2 EHHADH EIF2D ENO3 EPHX2 ESR1 ETS2 EVA1A F9 FAM13A FCN2 FCN3 FEN1 FETUB FHL2 FIRRM FOS FOSB FOXM1 FOXO1 FTCD FYN G6PC1 G6PD GADD45B GADD45G GCDH GCGR GCKR GINS2 GLA GLS2 GOT1 GPC3 GPD1 GPSM2 GPT2 HABP2 HAL HAO1 HBB HJURP HKDC1 HMMR HOGA1 HPD HPGD HPR HPX HSD11B1 HSD17B2 HSD17B6 HSPB1 ID1 ID2 IDNK IDO2 IGFBP1 IGFBP3 IL1RAP INMT IRF8 JUNB KIF20A KIF2C KIF4A KLKB1 KMO KNTC1 LCAT LCN2 LIPC LPA LYVE1 MAP2K1 MBL2 MCL1 MCM2 MCM4 MCM5 MCM6 MCM7 MELK MLYCD MPV17 MSRA MT1E MT1F MT1H MT1X MT2A NAT2 NCAPD2 NCAPG NCOR1 NOTCH3 NPC1L1 NQO1 NR1I3 NUP62 NUSAP1 OAT OGDHL OIP5 OTC PANK1 PCK1 PCOLCE PDGFRA PDK4 PEMT PLG PLOD3 POLE2 PON1 PPARGC1A PRC1 PRCC PTGS2 PTH1R PTP4A1 PTTG1 RACGAP1 RBP5 RELN RHOB RNASEH2A RORA RRAGD SACK1H SDS SERPINA10 SERPINE1 SF3B4 SFN SIK1 SLC10A1 SLC27A2 SLC2A5 SLCO1B1 SLCO1B3 SNRPB SOCS2 SORT1 SPP1 SPP2 SQLE SRXN1 ST6GAL1 STAB2 STC2 TAT THBS1 THY1 TIMD4 TK1 TKT TOP2A TPX2 TRIP13 TUBG1 UBE2C UBE2Q1 UBE2T UHRF1 VIPR1 VNN1 VWF

Column: peerj-09-11342-s012.xlsx-Sheet1-Gene_symbol
Caption: All DEGs of GSE112790  Click here for additional data file
Genes (1600): A1BG AACS AADAT AASS ABAT ABCA6 ABCA8 ABCA9 ABCB11 ABCB4 ABCC10 ABCC4 ABCC9 ABCG1 ABHD2 ABLIM3 ACAA1 ACAA2 ACACA ACACB ACADL ACADM ACADS ACADSB ACAT1 ACBD6 ACLY ACMSD ACOT12 ACOX1 ACSL1 ACSL4 ACSL5 ACSM1 ACSM2A ACSM3 ACSM5 ACTA2 ACTL6A ADA ADAM9 ADAMDEC1 ADAMTS1 ADAMTS13 ADAMTSL3 ADCY1 ADGRA3 ADGRG6 ADGRG7 ADGRV1 ADH1A ADH1B ADH1C ADH4 ADH6 ADK ADNP ADRA1A ADRB2 AFM AGA AGL AGTR1 AGXT AGXT2 AIFM2 AJUBA AKR1B10 AKR1C3 AKR1D1 AKR7A3 ALAS1 ALB ALDH1L1 ALDH2 ALDH3A1 ALDH6A1 ALDH8A1 ALDOB ALMS1 ALPL AMDHD1 AMMECR1 AMN ANG ANGPT1 ANGPTL1 ANGPTL3 ANGPTL4 ANGPTL6 ANKRD27 ANKRD29 ANKRD37 ANKRD39 ANKRD55 ANLN ANO1 ANO10 ANTXR1 ANXA10 ANXA2 AOX1 AP1S2 AP3M2 APCS APOA5 APOB APOBEC3B APOBEC3G APOF APOL6 AQP3 AR ARG1 ARHGAP18 ARHGEF26 ARHGEF28 ARHGEF3 ARK2C ARL15 ARMCX3 ARPC1B ARPC5 ART4 ASAP1 ASAP2 ASGR1 ASL ASNS ASPA ASPG ASPH ASPM ASPN ASPSCR1 ASS1 ASXL2 ATAD2 ATF3 ATF5 ATG10 ATOH8 ATP11C ATP1B3 ATP6V1C1 AURKA AURKB AVPR1A AZGP1 B3GALNT2 B3GNT5 BACE2 BAG2 BAIAP2L1 BARD1 BBLN BBOX1 BCAT1 BCCIP BCHE BCKDHB BCL6 BCO2 BDH1 BDH2 BEX2 BGN BHLHE41 BHMT BICC1 BIRC3 BIRC5 BLNK BLVRA BORA BPGM BRIP1 BROX BUB1 BUB1B C11orf96 C12orf75 C17orf58 C17orf75 C1R C1RL C1S C1orf198 C21orf91 C4orf46 C5 C6 C7 C8A C8B C8orf33 C9 C9orf72 CA12 CA2 CACYBP CADM1 CAMSAP2 CAP2 CAPG CAPN2 CAPN3 CARD16 CASK CASP2 CASP4 CAT CAV1 CAVIN3 CBR4 CBS CBX1 CBX4 CCDC34 CCDC71L CCDC80 CCL20 CCL4 CCN1 CCNA2 CCNB1 CCNB2 CCNE2 CCNG2 CCNL1 CCSAP CD109 CD14 CD163 CD1D CD200 CD24 CD4 CD58 CD5L CDA CDC20 CDC25B CDC25C CDC37L1 CDC6 CDC7 CDCA2 CDCA3 CDCA5 CDCA7L CDCA8 CDH11 CDH19 CDHR2 CDHR5 CDIN1 CDK1 CDK5 CDK5RAP2 CDKN2A CDKN2B CDKN2C CDKN3 CDO1 CEBPA CEBPD CENPE CENPF CENPK CENPL CENPM CENPN CENPQ CENPU CENPW CEP152 CEP41 CEP55 CEP68 CETP CFB CFHR3 CFHR4 CFI CFP CHEK1 CHI3L1 CHML CHRD CIART CIDEB CITED2 CKAP2 CKAP4 CKAP5 CKLF CKS1B CKS2 CLDN10 CLEC1B CLEC4G CLEC4M CLGN CLIC1 CLN3 CLRN3 CLTRN CLU CLYBL CMPK2 CNDP1 CNGA1 CNIH4 CNKSR2 CNOT6 CNTN3 COBLL1 COCH COG2 COG5 COL15A1 COL1A1 COL1A2 COL3A1 COL4A1 COL4A2 COL5A2 COL5A3 COL8A1 COLEC10 COLEC11 COMMD4 COX7B2 COXFA4L3 CP CPAP CPE CPEB3 CPED1 CPN1 CPN2 CPS1 CPSF6 CPT2 CREB3L3 CRHBP CRP CSAD CSRNP1 CSTB CTH CTHRC1 CTNNA1 CTNNA3 CTSA CTSC CUX2 CWC27 CXCL10 CXCL11 CXCL12 CXCL14 CXCL2 CXCL9 CXCR2 CYP1A2 CYP26A1 CYP2A6 CYP2A7 CYP2B6 CYP2C18 CYP2C19 CYP2C8 CYP2C9 CYP2E1 CYP2J2 CYP2R1 CYP39A1 CYP3A4 CYP3A43 CYP3A5 CYP3A7-CYP3A51P CYP4A11 CYP4F12 CYP4F2 CYP4F3 CYP4V2 CYP4X1 CYP8B1 CYREN CYSTM1 CYYR1 DBF4 DBT DCAF13 DCAF16 DCAF4L2 DCDC2 DCK DCLRE1C DCN DCXR DDX39A DEPDC1 DEPDC1B DEPDC7 DESI2 DHODH DHRS1 DIRAS3 DKK1 DKK3 DLC1 DLG5 DLGAP5 DMGDH DNAH14 DNAJB6 DNAJC10 DNAJC12 DNAJC6 DNAJC9 DNALI1 DNASE1L3 DNMT3A DONSON DPYS DRAM2 DRC8 DSN1 DSTYK DTL DTNA DTX1 DTYMK DUSP1 DUSP10 DUSP16 DUSP5 DUSP6 DUT DYRK2 DZIP3 E2F7 E2F8 EBF1 ECHDC2 ECM1 ECM2 ECT2 EDIL3 EDNRB EEF1A2 EFCAB11 EFEMP1 EFHD1 EGR1 EGR2 EGR3 EHD3 EHD4 EHF EHHADH EHMT2 EIF2D EIF3H EIF5 EIF5A2 ELOVL2 ELOVL7 EMCN EML6 ENAH ENO3 ENPEP ENPP2 ENTPD1 ENTREP3 EOGT EPAS1 EPB41L4B EPDR1 EPHA2 EPHB1 EPHX2 EPPK1 EPS8L3 ERICH5 ERLIN1 ERMP1 ESR1 ETFDH ETS2 EVA1A EXPH5 EZH2 F11 F13A1 F9 FAAH2 FABP1 FABP5 FAIM FAM110C FAM133A FAM13A FAM13C FAM149A FAM151A FAM169A FAM171B FAM216A FAM220A FAM3B FAM50A FANCD2 FANCG FANCI FASN FAT1 FAXDC2 FBLIM1 FBN1 FBP1 FBXO32 FCGR2B FCN2 FCN3 FDPS FEN1 FERMT1 FERMT2 FETUB FEZ1 FGA FGB FGF13 FHL1 FHL2 FIGNL1 FIRRM FITM1 FKBP11 FLAD1 FLRT3 FLVCR1 FMO1 FMO3 FNDC4 FNIP2 FOCAD FOLR1 FOS FOSB FOXK1 FOXM1 FOXO1 FOXP2 FOXQ1 FREM2 FRMD3 FRMD4B FRZB FST FTCD FXYD1 FYB2 FYN FZD6 G0S2 G6PC1 G6PD GABARAPL1 GADD45B GADD45G GALNT10 GALNT2 GAREM1 GAS2L3 GASK1A GASK1B GATD3 GBA3 GBP2 GCDH GCGR GCH1 GCKR GDA GDAP1 GDPD1 GGPS1 GHR GINS1 GINS2 GIPC2 GJA1 GJB2 GJC1 GK GK3 GLA GLMP GLS GLS2 GLUL GLYAT GM2A GMNN GNAL GNAO1 GNE GNMT GNPAT GNPDA1 GNS GOLM1 GOLPH3L GORAB GOT1 GPAT3 GPATCH4 GPC3 GPD1 GPD2 GPHN GPM6A GPNMB GPR158 GPR160 GPRC5B GPSM2 GPT2 GPX2 GRAMD1C GRAMD4 GREB1 GREM2 GRHL1 GRK3 GSDME GSPT2 GSTA4 GSTZ1 GTSE1 GYS2 H2AC6 H2AC8 H2AX H2AZ1 H2AZ2 HAAO HABP2 HAL HAMP HAO1 HAO2 HAUS1 HAUS3 HAUS6 HBB HDAC11 HEATR1 HELLS HEY1 HGD HGF HGFAC HHIP HIC2 HIP1 HJURP HKDC1 HLA-DMA HLF HLTF HMGA1 HMGB2 HMGCS2 HMGN4 HMMR HMOX1 HOGA1 HOOK1 HOPX HOXA10 HOXA13 HOXA3 HPD HPGD HPR HPX HRCT1 HRG HS2ST1 HS3ST3B1 HSD11B1 HSD17B2 HSD17B6 HSPA2 HSPB1 HSPD1 HTATIP2 ID1 ID2 IDNK IDO2 IER5 IFI27 IFI35 IFI44 IFIT3 IFT80 IFT81 IGF1 IGF2BP2 IGF2BP3 IGFALS IGFBP1 IGFBP3 IGSF3 IKBIP IL13RA2 IL1RAP IL1RN IL32 IL33 IL33R IL6ST ILF2 INAVA INHBC INMT INTS7 INTS8 IQGAP3 IRAK1 IRF8 ISG15 ISX ITGA2 ITGA6 ITGA9 ITGAV ITGB1BP1 ITGB3BP ITGBL1 ITIH1 ITIH4 ITM2A IVD IYD JAG1 JAZF1 JCAD JCHAIN JMJD1C JPT1 JRKL JUN JUNB KATNB1 KAZN KBTBD11 KCND3 KCNE3 KCNJ2 KCNN2 KDELR3 KDM4C KDM6B KDM8 KDSR KIAA0232 KIF11 KIF14 KIF15 KIF18A KIF18B KIF20A KIF23 KIF2A KIF2C KIF3A KIF4A KITLG KLF13 KLF4 KLF6 KLHL12 KLHL15 KLHL29 KLHL7 KLKB1 KMO KNG1 KNL1 KNSTRN KNTC1 KPNA2 KPNB1 KRT23 KRTCAP2 LAMA3 LAMA4 LAMC1 LAMP3 LAPTM4B LARP1 LARP1B LCAT LCN2 LDHD LDLR LECT2 LEF1 LEPR LGALS3 LGALS4 LGSN LIFR LIMA1 LIN37 LIPC LIPG LNPEP LOXL2 LPA LPGAT1 LPL LRG1 LRP11 LRP12 LRRC1 LSM11 LSM4 LY6E LYPD1 LYRM4 LYVE1 LYZ MAD2L1 MAGEA1 MAGEA12 MAGEA6 MAN1A1 MAN1C1 MAOA MAP1B MAP2 MAP2K1 MAPK9 MARCKS MARCO MARK4 MASP1 MASP2 MASTL MAT1A MBL2 MBNL2 MBOAT1 MCAM MCC MCL1 MCM10 MCM2 MCM3 MCM4 MCM5 MCM6 MCM7 MCM8 MCTP1 MDK ME1 MECOM MELK METTL13 METTL18 METTL21A MFAP3L MFSD2A MFSD6 MIB1 MICALL1 MICB MID1 MID1IP1 MIS18A MKI67 MLLT11 MLYCD MMAA MME MMUT MND1 MNS1 MOB3B MOGAT2 MOSPD1 MPC1 MPDZ MPP7 MPV17 MPZL1 MRAP2 MRC1 MRE11 MRO MRPS21 MRPS23 MS4A6A MSH2 MSI2 MSRA MSRB3 MST1 MSTO1 MT1E MT1F MT1G MT1H MT1HL1 MT1M MT1X MT2A MTARC2 MTFR2 MTHFD1 MTHFD2L MTMR11 MTMR2 MTTP MUC13 MXRA5 MYBL1 MYC MYL6B MYO1B MYO5A MYO5C MYOF MZT1 N4BP2L1 NAA40 NAAA NADK2 NAMPT NAP1L1 NAT1 NAT2 NAV3 NCAPD2 NCAPG NCAPG2 NCAPH NCOR1 NDC80 NDE1 NDFIP2 NDRG2 NDRG3 NEB NECAB3 NEDD4L NEIL3 NEK2 NEU1 NFIL3 NFKBIZ NHSL3 NIBAN1 NIN NIPAL2 NIPSNAP2 NME1 NMRK1 NNMT NOCT NOTCH3 NPC1 NPC1L1 NPM1 NPNT NPW NPY1R NQO1 NR1I2 NR1I3 NR3C2 NR4A1 NR4A2 NR4A3 NR5A2 NRAS NRBF2 NRCAM NSD2 NSMCE2 NSUN6 NT5DC2 NTAQ1 NTN4 NUAK1 NUF2 NUP155 NUP205 NUP37 NUP43 NUP62 NUPR1 NUSAP1 NXT2 OAT ODAM OGDHL OIP5 OIT3 OLFML2B OLFML3 ONECUT2 OPTN OSBPL3 OTC OTUD6B OXLD1 OXT PABIR2 PACC1 PAFAH1B3 PAG1 PAGE4 PAIP2B PAK1 PALLD PALM2AKAP2 PALM3 PANK1 PAPLN PAPSS1 PAPSS2 PAQR5 PARD3B PARP12 PBK PBLD PCDH17 PCK1 PCLAF PCNA PCOLCE PCSK5 PCSK6 PDCD2 PDE11A PDE7A PDE7B PDGFA PDGFD PDGFRA PDK4 PDLIM5 PDSS1 PDZK1IP1 PEA15 PEG10 PEG3 PEMT PFKFB2 PGCKA1 PGLYRP2 PGP PHGDH PHLDA1 PHPT1 PHYHD1 PHYHIPL PIEZO2 PIGC PIGU PIK3C2B PIK3C2G PIK3R3 PIR PKM PLA2G4C PLAAT3 PLAC8 PLCB1 PLG PLGLB2 PLIN1 PLIN2 PLOD3 PLP2 PLPP3 PLPPR1 PLSCR4 PLVAP PLXNA1 PLXNC1 PODXL POGK POLA1 POLE2 POLR2K PON1 PON3 POU2AF3 PPARGC1A PPBP PPID PPM1K PPOX PPP1R16A PPP1R1A PRAG1 PRC1 PRCC PRG4 PRIM1 PRKAA2 PRKAB2 PRKAR2B PRKCA PRKDC PRMT3 PRODH2 PROX1 PROZ PRR11 PRUNE1 PRXL2B PSAT1 PSD3 PSMA5 PSMB9 PSMD4 PSMG3 PSPH PSRC1 PTGFRN PTGS2 PTH1R PTP4A1 PTP4A3 PTPN14 PTPRD PTPRG PTPRS PTTG1 PXDC1 PXMP2 PXYLP1 PZP RAB11FIP1 RAB27A RAB3B RABIF RACGAP1 RAD1 RAD51AP1 RAD54B RAN RAP2A RARRES1 RASD1 RASEF RASSF3 RASSF4 RBCK1 RBIS RBM12B RBM15 RBM24 RBMS3 RBP5 RBP7 RCAN1 RCAN3 RCL1 RCN2 RDH16 REG3A RELN RETREG1 RFC1 RFC3 RFC4 RFC5 RFX5 RFXANK RGN RGS10 RGS5 RHEB RHNO1 RHOB RHOC RHOQ RIDA RIPOR3 RIT1 RMDN2 RMI1 RMI2 RNASE1 RNASE4 RNASEH2A RND1 RND3 RNF125 RNF152 RNF157 RNF213 ROBO1 RORA RP9 RPS27 RPS6KC1 RRAGC RRAGD RRM2 RRP15 RSPO3 RTP4 RUNDC3B RUSC1 S100A10 S100A12 S100A8 S100P SAC3D1 SACK1D SACK1H SACS SAE1 SAMD5 SAMHD1 SANBR SAP130 SARDH SAT1 SATB1 SCAMP3 SCD SCPEP1 SCRIB SDS SEC14L2 SELE SELENOM SEPTIN6 SEPTIN8 SERPINA1 SERPINA10 SERPINA4 SERPINB9 SERPINE1 SERPINE2 SERPINF2 SERPINI1 SESTD1 SETDB1 SF1 SF3B4 SFN SGCE SGMS2 SGO2 SH3KBP1 SHBG SHCBP1 SIGIRR SIK1 SKA2 SKAP1 SKAP2 SLAMF8 SLC10A1 SLC13A5 SLC16A10 SLC16A2 SLC16A4 SLC17A1 SLC17A2 SLC19A3 SLC1A1 SLC1A2 SLC20A1 SLC22A1 SLC22A15 SLC22A3 SLC22A7 SLC23A2 SLC25A15 SLC25A18 SLC25A25 SLC25A27 SLC25A37 SLC25A43 SLC25A47 SLC25A51 SLC26A2 SLC27A2 SLC27A5 SLC29A1 SLC2A5 SLC30A9 SLC31A1 SLC35D1 SLC38A1 SLC38A2 SLC38A4 SLC38A6 SLC39A10 SLC39A14 SLC39A5 SLC3A1 SLC41A2 SLC44A3 SLC44A5 SLC46A3 SLC4A4 SLC51B SLC52A2 SLC7A11 SLC7A2 SLC9A6 SLC9B2 SLC9D1 SLCO1B1 SLCO1B3 SLCO2B1 SLCO4C1 SLITRK3 SMAD2 SMARCA4 SMC2 SMC3 SMC4 SMIM14 SMIM24 SMOC2 SMPX SMYD2 SMYD3 SNAI2 SNAP25 SNRPB SNRPE SOCS2 SOCS3 SORBS2 SORD SORL1 SORT1 SOWAHA SOX4 SOX9 SPA17 SPAG4 SPARC SPARCL1 SPART SPATC1L SPATS2 SPC25 SPDL1 SPIDR SPIN4 SPINK1 SPNS1 SPP1 SPP2 SPRING1 SPRY2 SPRYD4 SPX SQLE SQSTM1 SRD5A1 SRD5A2 SRD5A3 SRGAP1 SRPX SRSF4 SRSF5 SRSF7 SRXN1 SSTR1 SSUH2 SSX1 SSX2IP ST3GAL6 ST6GAL1 STAB2 STAMBPL1 STARD5 STAT1 STAU2 STC1 STC2 STEAP3 STEAP4 STIL STK39 STMN1 STX6 STXBP6 SUB1 SUCO SULF1 SULF2 SULT1B1 SULT1C2 SULT1E1 SUV39H2 SWAP70 SYNJ2 SYT9 SYTL5 TACC3 TACSTD2 TAGLN2 TAP1 TAP2 TAPT1 TARBP1 TASOR TAT TBC1D16 TBC1D20 TBC1D31 TBC1D7 TBCE TBX15 TCF19 TCIM TDO2 TDRKH TENM1 TES TFPI2 TFR2 TGFB2 THBS1 THBS2 THOC2 THRSP THSD7A THY1 TIGD1 TIMD4 TINAG TIPIN TJP2 TK1 TKFC TKT TLCD1 TLCD4 TMEM100 TMEM106C TMEM209 TMEM237 TMEM267 TMEM38B TMEM45A TMEM45B TMEM65 TMEM68 TMEM9 TMEM98 TMF1 TMSB10 TNFRSF10D TNFRSF21 TNFSF14 TNFSF4 TOMM40L TOP2A TOPBP1 TOR3A TP53BP2 TP53I3 TPGS2 TPM1 TPM2 TPPP2 TPX2 TRAF5 TRIB1 TRIM16 TRIM31 TRIM32 TRIM6 TRIM69 TRIM71 TRIP13 TRNP1 TRPM8 TSEN15 TSLP TSPAN12 TSPAN8 TTC13 TTC36 TTC39A TTK TTL TTLL4 TTPA TTR TUBA1B TUBB2A TUBE1 TUBG1 TUFT1 TUG1 TULP3 TULP4 TUSC1 TXNRD1 TYMS UBAP2 UBAP2L UBE2C UBE2D3 UBE2Q1 UBE2Q2 UBE2S UBE2T UGT1A6 UHRF1 UPB1 UPF3B UQCC6 UROC1 UXS1 VAMP5 VARS1 VASH2 VCAN VIPR1 VMP1 VNN1 VPS13B VPS35 VPS45 VPS72 VRK1 VSIG10L VWF WASHC5 WDR72 WDSUB1 WIPF2 WSB2 WWC1 WWC3 XDH XK XPNPEP2 XPR1 YKT6 YPEL2 ZBED8 ZBTB21 ZBTB41 ZC2HC1C ZFP1 ZFP36 ZFP36L1 ZFP62 ZFP64 ZFYVE26 ZG16 ZGPAT ZIC2 ZKSCAN3 ZNF101 ZNF260 ZNF320 ZNF322 ZNF468 ZNF512B ZNF532 ZNF57 ZNF595 ZNF605 ZNF623 ZNF704 ZNF738 ZSCAN2 ZSCAN31 ZWILCH ZWINT
